Paper: PMC8506137
Source: Rummagene, which extracts columns of genes from supplementary tables. Genes are given as human symbols even where the study used another organism, and not in the table's order.

Column: 9458328.f4.docx-0-Table_S4_52_TF-Module_control_pairs_1
Caption: Table S4.52 TF-Module control pairs  Click here for additional data file
Genes (51): NFE2L2 NR1I2 CIITA FOXM1 RELA E2F4 TLE5 MYC TWIST1 SREBF1 CEBPA STAT1 HNF1A POU2F2 AR SP3 ATF2 ZHX2 RFX5 E2F1 HSF2 TRERF1 ZNF143 SPI1 RFX1 HDAC3 JUN PPARA TFEB RFXANK CDX2 SP1 GLI2 KLF5 TBP MAZ EP300 MITF TP53 NFKB1 STAT6 BRCA1 TCF7L2 MEF2D ILF3 GLI1 STAT3 DACH1 PPARGC1A RFXAP REST
